Paper: PMC5410234
Gene lists read by software from the paper's tables and supplementary files (Rummagene). Names were converted to human gene symbols, whatever the organism studied; row order is not kept.

Column: oncotarget-08-22433-s003.xlsx-Detail-Molecules
Caption: our gene expression data after siRNA knockdown of EHD1 demonstrated it involved various pathways (**Supplementary Table S3**)
Genes (190): AARS1, ABCC3, ADCY6, AGRN, AP2B1, APH1B, APP, ARHGEF3, ASAH1, ATP2A2, B3GALT6, BHLHE40, BHLHE41, BMPR2, CALR, CASP4, CCN2, CCND1, CDKN2B, CDKN2C, CEBPG, CHD4, CHST2, CHSY3, CITED2, CLDN22, CLU, COPB1, CSNK1D, CTPS1, CXCR4, CYP1A1, CYP1B1, DDT, DDX3X, DKK1, DNAJC16, DNAJC21, DPYD, DUSP6, EGFR, EGR1, ENO2, EXTL2, FBXO5, FDFT1, FGF2, FKBP5, FN1, FOS, FOSL1, FOXC1, FZD7, GAD1, GBE1, GCSH, GDF15, GFPT1, GIT2, GLG1, GNAI2, GPD2, GPI, GYS1, HARS1, HERPUD1, HEXA, HEY1, HIPK2, HK1, HLA-A, HMOX1, HNRNPA1, HRH1, HSP90B1, HSPA5, IARS1, IFIT2, IFITM1, IFITM2, IGFBP6, IGFBP7, IKBKB, IL6ST, INSIG1, JAG1, KDELR2, KITLG, KLF6, KPNB1, LAMA5, LIFR, LMNB1, MAT2A, MCM6, MED15, MICAL2, MKNK2, MMP1, MMP10, MMP14, MSMO1, MYL5, NAMPT, NAPEPLD, NARS1, NEDD4L, NFYA, NGEF, NPM1, NT5C, OGA, OSMR, PAFAH1B1, PAFAH1B2, PAN2, PATJ, PDE8A, PDIA3, PER1, PFKFB4, PFKP, PLPP5, PLXNA1, PMEPA1, PPP1R10, PPP1R14A, PPP1R15A, PPP1R3C, PPP2R2C, PPP2R2D, PPP2R5E, PRKAR1B, PRKX, PROS1, PRP4K, PSAT1, PSMB9, PTEN, PTP4A1, PYCR1, PYGB, RAD23B, RALB, RASSF1, RBFOX2, RCC1, RFC2, RND3, RPS27A, RPS6, SCRIB, SEMA4B, SEPTIN8, SERPINA1, SERPINE1, SERPINE2, SGK1, SHMT2, SKI, SLC1A4, SLC2A1, SLC2A3, SLC38A1, SMARCE1, SORD, SOX2, SOX9, SPRY1, STYXL1, SYVN1, TAF15, TAF9B, TFPI2, TFRC, TGFA, TGM2, THBS1, TIGAR, TIMP2, TPK1, TUBB3, UBASH3B, USP9X, VEGFA, VPS37A, WARS1, WASF2, WDR33, ZC3HAV1

Column: oncotarget-08-22433-s002.xlsx-Detail-Molecules
Caption: logical explaination to the higher malignancy in cancer cells with EHD1 overexpression (Figure 4B, **Supplementary Table S2**)
Genes (489): AAMDC, AARS1, ABCB6, ABCC3, ADCY6, ADM, ADPRHL1, AGRN, AHNAK2, ALG10B, AMPD3, ANAPC16, ANG, ANGPTL4, ANKRD37, AP2B1, APH1B, APP, ARHGEF3, ARL2, ARL2BP, ARL3, ARRDC3, ASAH1, ATL3, ATP11B, ATP2A2, ATPAF1, B3GALT6, B4GALT5, BAIAP2L1, BEX2, BHLHE40, BHLHE41, BMPR2, C11orf65, C15orf40, C1orf94, C5orf24, C6orf89, CALD1, CALR, CALU, CAP2, CASP4, CBX6, CCDC107, CCDC8, CCDC93, CCN2, CCND1, CD200, CD58, CD68, CDCP1, CDKN2B, CDKN2C, CEBPG, CENPU, CEP15, CEP89, CERKL, CERS6, CERT1, CFAP300, CHD4, CHST2, CHSY3, CIRBP, CITED1, CITED2, CLCN5, CLDN22, CLU, CNPY2, COPB1, CORO2A, COXFA4L3, CREB3L2, CRELD1, CRELD2, CRIP1, CSNK1D, CTDSPL2, CTPS1, CXCR4, CYP1A1, CYP1B1, CYREN, DCTN5, DDT, DDX17, DDX3X, DDX41, DECR1, DEPP1, DIP2B, DIS3L2, DKK1, DLGAP4, DNAJC16, DNAJC21, DPCD, DPYD, DTNB, DUSP6, EDEM3, EEF1A1, EFHD2, EFL1, EGFR, EGR1, EHD1, EHD2, EML2, EML5, ENO2, ERLIN2, ERO1A, EXOSC9, EXTL2, FAM120B, FAM13B, FAM185A, FAM43A, FAM53A, FBXO11, FBXO42, FBXO5, FBXO9, FDFT1, FGF2, FGFBP3, FGGY, FHL1, FKBP10, FKBP5, FKBP7, FN1, FOS, FOSL1, FOXC1, FREM2, FUS, FYCO1, FZD7, G0S2, GAD1, GAPVD1, GATAD2A, GBE1, GCFC2, GCSH, GDF11, GDF15, GFPT1, GID8, GIT2, GLG1, GNAI2, GOLGA3, GPD2, GPI, GPRC5A, GSPT1, GUK1, GYS1, H2AC8, HARS1, HDGF, HERPUD1, HEXA, HEY1, HILPDA, HIPK2, HK1, HK2, HLA-A, HMOX1, HNRNPA1, HNRNPM, HP1BP3, HRH1, HSP90B1, HSPA5, HYOU1, IARS1, IER2, IER3, IFIT2, IFITM1, IFITM2, IFT74, IGFBP6, IGFBP7, IKBKB, IL13RA1, IL6ST, ILF3, INSIG1, INSIG2, INSYN2A, IPO7, IQCK, IRF2BPL, IRGQ, JAG1, KATNAL1, KCNAB1, KCNMA1, KCTD15, KDELR2, KDM4C, KIAA1549L, KITLG, KLF6, KLF7, KLRC3, KMT5B, KPNB1, LAMA5, LAMC2, LAMTOR4, LANCL1, LCOR, LGALS3, LIFR, LMNB1, LRRC28, LTBP2, LUC7L3, MAGEF1, MANF, MARK3, MAT2A, MBD1, MCM6, MCM9, MED15, MGP, MICAL2, MIS12, MKNK2, MMP1, MMP10, MMP14, MRNIP, MSMO1, MTFP1, MXI1, MYEF2, MYL5, MYO5B, MZT1, NAMPT, NAPEPLD, NARS1, NDRG1, NEDD4L, NEK6, NFYA, NGEF, NGLY1, NPAS2, NPM1, NR4A2, NRIP3, NT5C, NUB1, NUP50, NUP88, NUS1, OGA, OSCP1, OSMR, P3H2, PABIR1, PACC1, PAFAH1B1, PAFAH1B2, PAN2, PATJ, PBX3, PDE8A, PDIA3, PDIA4, PDIA6, PDK1, PDLIM2, PDLIM5, PER1, PFKFB4, PFKP, PGBD4, PGM2L1, PGPEP1, PGRMC1, PHTF2, PILRB, PITHD1, PLIN2, PLPP5, PLXNA1, PMEPA1, PMS1, PNISR, PNRC2, POFUT4, POLR2M, PPAN, PPP1R10, PPP1R14A, PPP1R15A, PPP1R15B, PPP1R3C, PPP2R2C, PPP2R2D, PPP2R5E, PRAG1, PRKAR1B, PRKX, PRNP, PROS1, PRP4K, PSAT1, PSMB9, PSPC1, PTEN, PTHLH, PTMA, PTP4A1, PYCR1, PYGB, RAB11FIP5, RAB39B, RAB3IP, RAB6B, RAD23B, RALB, RAPH1, RASAL2, RASSF1, RBFOX2, RBM4, RBM43, RCC1, RCHY1, RFC2, RFLNB, RIOK3, RND3, RNF207, RPS27A, RPS6, S100A10, S100A4, SAP30BP, SCAPER, SCRIB, SDF2L1, SEC14L2, SELENOW, SEMA4B, SEPTIN8, SERAC1, SERPINA1, SERPINB8, SERPINE1, SERPINE2, SETD1B, SETX, SF3B1, SFSWAP, SGK1, SH3RF2, SH3TC2, SHISA5, SHMT2, SIK2, SKI, SLC12A6, SLC1A4, SLC25A44, SLC26A2, SLC2A1, SLC2A14, SLC2A3, SLC38A1, SLC38A2, SLC39A14, SLC39A7, SLC44A1, SLC5A3, SLC7A11, SLC9B2, SMARCE1, SMC6, SNX10, SORD, SOX2, SOX9, SP100, SP110, SPARC, SPICE1, SPIN3, SPRY1, SRPX2, SRRD, SRRM2, SRSF1, SRSF5, SRSF6, SRSF8, SSR1, STC1, STYXL1, SYNM, SYTL5, SYVN1, TAAR2, TAF15, TAF9B, TECPR2, TENT5A, TFPI2, TFRC, TGFA, TGM2, THBS1, TIGAR, TIMP2, TMBIM1, TMED5, TMEM107, TMEM129, TMEM267, TMEM41B, TMEM50B, TMEM97, TMX1, TMX3, TNRC6B, TOGARAM1, TPBG, TPGS2, TPK1, TRA2A, TRA2B, TRAPPC10, TRIB3, TRIM27, TRIM8, TSHZ3, TSPAN16, TUBB3, TXNDC5, UBASH3B, USP9X, VEGFA, VMA21, VPS37A, WARS1, WASF2, WDR33, WSB1, XPR1, ZBTB21, ZBTB38, ZC3H18, ZC3H4, ZC3H6, ZC3HAV1, ZDHHC2, ZFP36L2, ZFP91, ZHX2, ZNF106, ZNF136, ZNF320, ZNF395, ZNF451, ZNF468, ZNF480, ZNF557, ZNF594, ZNF605, ZNF880, ZYG11B
